Source: Rummagene, which extracts columns of genes from supplementary tables. Genes are given as human symbols even where the study used another organism, and not in the table's order.

Genes (10): NLRP3, PML, MCU, OSBPL5, HSPA9, CISD2, MFN2, ITPR3, ITPR2, FIS1
Column: 42003_2021_Article_2840.nxml--Function
Caption: components, including tethers, calcium channels and others, regulate key features of cellular senescence (Table **2**)  Regulation of senescence-associated features by MERC-associated proteinsER-MT TETHERINGMFN2GRP75FIS1+ (OE)ER-MT METABOLITES TRANSFERSITPR2− (siRNA)− (KO)ITPR3MCUORP5SIGNALLING PROTEINSp66ShcCISD2RelANLRP3mTORPML

Paper: PMC8613202
